Paper: PMC5814408
Source: Rummagene, which extracts columns of genes from supplementary tables. Genes are given as human symbols even where the study used another organism, and not in the table's order.

Column: 41467_2018_3106_MOESM6_ESM.xlsx-Proteasome-gene_name
Caption: Looking in more detail at the 26S proteasome (Fig. 4a; Supplementary Data **3**)  Supplementary Data 3
Genes (32): PSMA6 PSMA4 PSMD3 PSMC5 PSMC4 ADRM1 PSMD1 PSMA5 PSMB1 PSMB6 PSMD7 PSMA1 PSMA3 PSMD8 PSMB3 PSMD2 PSMD13 PSMA2 PSMD11 PSMA7 PSMD6 PSMD12 PSMB2 PSMC2 PSMB5 PSMC1 PSMB4 PSMD4 PSMB7 PSMC6 PSMD14 PSMC3

Column: 41467_2018_3106_MOESM7_ESM.xlsx-NPC-gene_name
Caption: order of magnitude faster as compared to histones (Fig. 2e, f, g; Supplementary Data **4**)  Supplementary Data 4
Genes (34): NUP98 NUP205 NUP43 NUP85 NUP133 SEH1L UBE2I NUP37 NDC1 NUP107 NUP93 NUP50 AHCTF1 SUMO1 NUP153 TPR NUP210 NUP214 RAE1 NUP35 NUP54 AAAS SEC13 RANBP2 GLE1 NUP188 NUP160 NUP42 RANGAP1 NUP88 NUP62 POM121C NUP58 NUP155
